Paper: PMC7517826 (part 2 of 13)
Gene lists read by software from the paper's tables and supplementary files (Rummagene). Names were converted to human gene symbols, whatever the organism studied; row order is not kept.

Column: 13045_2020_941_MOESM14_ESM.xlsx-P05-Unnamed_0
Caption: BMMCs. We used Microwell-seq on three healthy donors and established the analysis pipeline (Fig. S**1**)  Additional file 14: Table S1. Marker genes of individual t-SNE map
Genes (229): TSPO, NDUFB11, HNRNPH1, LDHA, RPL29, CPA3, PPIA, MS4A3, DERL3, XBP1, B4GALT5, GSN, PCNA, HBD, MSRB1, RHOA, GPSM3, HINT1, LYZ, TXNIP, SNRPG, ARPC3, SLPI, TMA7, CD82, MSN, UBE2C, SMC4, BIRC3, CDK2AP2, HERPUD1, BASP1, HSPA5, H2AZ1, NONO, STOM, TSPO2, TMEM59, PSAP, FTH1, PSMA3, TPP1, S100A4, HBA2, CTSS, LST1, HSP90B1, ZYX, RPN1, SSR4, ANXA1, ANXA11, CD74, ANP32B, UBE2J1, COX8A, TKTL1, ICAM4, SSR2, HBA1, SEC11C, RTN4, TMED10, MYL6, ITGAM, CKAP4, RPS18, TMED9, SELENOK, CXCR4, RETN, PDIA6, EAF2, TMEM156, SDF2L1, TXN, SEC61B, FGR, NDUFA1, B2M, OAZ1, ITGB2, PIM2, F13A1, NKG7, TMEM258, ARL6IP1, SF3B5, FABP5, PRSS57, NUSAP1, CALM2, BIN2, RGCC, MT2A, TUBB3, GNG5, ATP6AP2, COX17, PCLAF, HMGN2, RHAG, GNAS, SET, ARPC1B, CFD, ACTN1, TRAM1, CRISP3, RPN2, SOX4, ARMH1, CYBB, MACROH2A1, HNRNPA2B1, PYGL, SNX3, TYMS, SSR3, FCRL5, RAN, DEFB1, HP, TALDO1, ITM2C, RPL10A, DUT, ARHGDIB, GNAI2, CA1, PET100, PGK1, CSF3R, SEC62, CYSTM1, CKS2, FAM107B, RPS5, PADI4, RGL4, PKM, PGD, SRSF10, NUCKS1, EEF2, GPI, DAZAP2, PLBD1, CLCN1, CTSD, PRDX4, PRDX2, CDK1, SUB1, HNRNPA3, MATR3, SUMO2, SPCS2, PSMB1, CDKN3, GMFG, SERPINB1, TNFRSF17, LMAN2, FPR1, CPNE3, MYDGF, FOS, CEACAM6, NDUFB4, RAB31, EVI2B, MMP9, GLRX, TMPO, ARPC5, ITM2B, SPCS1, LTA4H, ATP5MC1, CD63, ARF1, RAB27A, COXFA4, SERF2, SPCS3, RPS4Y1, H2AZ2, RPL22L1, RPL10, FTO, MZB1, DBI, CIAO2A, DERL2, NDUFB1, COX6C, PRDX5, FCER1G, PPIB, LRRFIP1, MYL12B, CDA, SVIP, JCHAIN, ATOX1, FKBP2, RAC2, TOP2A, LSM5, RPL3, GYG1, ARG1, CNIH4, YWHAB, YBX1, SCP2, TKT, MIF, METTL9, VPREB3, HSP90AA1, PSMB6, FKBP1A, AHSP, SPN, HMGB2, SLC4A1, RPL18A

Column: 13045_2020_941_MOESM14_ESM.xlsx-P05-gene
Caption: BMMCs. We used Microwell-seq on three healthy donors and established the analysis pipeline (Fig. S**1**)  Additional file 14: Table S1. Marker genes of individual t-SNE map
Genes (292): RNASE3, LYZ, TSPO, BIN2, GNAI2, CKAP4, SOX4, BPI, PGLYRP1, EMB, PRSS57, S100A8, OAZ1, RGL4, CLC, MT2A, PYGL, MATR3, PRDX4, BASP1, STMN1, ITM2C, GNG5, PCLAF, CTSD, CD59, ANXA1, GMFG, PLBD1, CSF3R, MT-ATP8, IFITM2, FKBP1A, PKM, RPL22L1, RAB27A, SRSF10, ITM2B, METTL9, HSP90AA1, TMBIM6, EEF1B2, TOP2A, YBX1, RPN2, ALOX5AP, MSN, SELENOK, LSM5, B2M, SVIP, S100A4, ARPC3, HNRNPA1, SF3B5, CTSS, SEC11C, PLAC8, DERL2, CFL1, H2AZ1, DAZAP2, TNFRSF17, CDK1, NUCKS1, PGK1, PGD, TUBA1B, HSPA5, NDUFA1, ATP5MC1, HMGB2, MZB1, UBE2J1, SSR2, MNDA, S100P, ARL6IP1, DBI, ARPC1B, HNRNPH1, CNIH4, FPR1, DUT, RPL18A, MYL12B, ACTB, FKBP2, COXFA4, FTO, HNRNPA2B1, CAMP, EAF2, ACTN1, FOS, ARPC2, GYG1, ARF1, SDF2L1, CD24, SCP2, SPCS3, SLC4A1, UBE2C, DERL3, VPREB3, AHSP, FCER1G, PRTN3, SSR4, TMA7, LRRFIP1, RAN, PCNA, CIAO2A, RPS5, BLOC1S1, MYDGF, TMPO, SET, MYL6, SRGN, GCA, RETN, COX17, TXNIP, STOM, TKT, RAC2, CRISP3, HLA-C, LCN2, FCRL5, NAP1L1, APMAP, PSAP, HNRNPA3, CYSTM1, ARG1, MMP9, MYL12A, TMSB4X, SPN, LTA4H, RPS18, CYBB, TALDO1, ATP6AP2, TMEM258, TMEM156, VIM, CEACAM6, CDA, CA1, NUCB2, RTN3, HMGB1, FTH1, CDK2AP2, SERPINB1, MMP8, NDUFB1, HBA2, PSMB1, NDUFB4, CAP1, HP, CALM1, GRN, LST1, RPL10A, DEFA4, CD74, NUSAP1, RHOA, HMGN2, S100A6, PET100, ITGAM, RFLNB, CXCR4, SNRPG, TYMS, HLA-A, GPSM3, SUB1, COX8A, SMC4, LTF, COX6C, ATOX1, HERPUD1, ACTR2, ANXA11, CFD, CPA3, ANP32B, FABP5, BIRC3, RPS4Y1, SPCS1, TMEM59, TMED9, EEF2, B4GALT5, GSN, HBA1, ARMH1, LMAN2, BEX1, SEC62, ITGB2, PPIA, MSRB1, PRDX2, SSR3, GNAS, SUMO2, RGCC, SEC61B, PTMA, MIF, NKG7, HBD, ATP5IF1, HBB, RPL3, LDHA, AZU1, SLPI, YWHAB, DEFB1, PSMB6, MACROH2A1, F13A1, RPN1, H2AZ2, RPL10, TMED10, CEACAM8, HINT1, FGR, MS4A3, TRAM1, TPP1, CKS2, PSMA3, CDKN3, RAB31, PRDX5, FCN1, RPL29, EVI2B, NONO, ZYX, DEFA3, LCP1, TUBB, SERF2, CD63, GPI, CPNE3, PIM2, HLA-B, SNX3, RTN4, GLRX, CST7, PADI4, SPCS2, P4HB, CALM2, S100A12, HLA-E, PFN1, CYBA, S100A11, ARPC5, S100A9, PPIB, ANXA3, FAM107B, ARHGDIB, TXN, MYH9, XBP1, PDIA6, CD82, HSP90B1, LITAF, JCHAIN, ELANE

Column: 13045_2020_941_MOESM14_ESM.xlsx-P06-Unnamed_0; 13045_2020_941_MOESM14_ESM.xlsx-P06-gene
Caption: BMMCs. We used Microwell-seq on three healthy donors and established the analysis pipeline (Fig. S**1**)  Additional file 14: Table S1. Marker genes of individual t-SNE map
Genes (452): EIF3J, GFI1B, ATP5MC1, SNRPG, HLA-A, CYSTM1, VIM, AHSP, PSME1, PSMB1, CREG1, SERF2, SLC25A37, SEC61G, SPCS2, ALAS2, APMAP, YWHAB, RTN3, ANXA2, SUB1, RAC1, SYNGR1, STMN1, ARL6IP1, PLPP5, MMP8, POLR2K, ALOX5AP, NDUFC1, MT-ND5, PRDX4, UBE2T, RNASEH2B, CYBA, FDPS, COTL1, NKG7, MRPL28, VCP, MPO, ACAT2, VBP1, RPL22L1, LCP1, HLA-B, STOML2, HNRNPA0, COX14, MRPL37, CD52, SEC61B, NDUFB1, NPM1, SMIM12, RNASEH2C, MT-ATP8, HSPA5, CRELD2, CLEC12A, MRPS33, SH3BGRL, CCND2, BOLA3, UBAC1, SLC4A1, ARPC1B, TANGO2, SPCS3, ZNF706, SELENBP1, TUBB4B, ISG20, SLC29A1, SDF4, SMIM24, EDF1, TMEM258, PFN1, GYPC, AMD1, SNRPB, CD59, GSTP1, EMB, NUDT21, APOBEC3C, CSF3R, MS4A3, UBC, GSTO1, ZNF207, GLUL, NAA50, UROD, ARHGDIB, PSMB3, CAP1, FTL, S100A9, GATA1, ARPC3, MYL6, TNFRSF17, RANBP1, SAMHD1, PSMD7, JPT1, FCER1G, SLC75A1, NUSAP1, HMGB1, DNAJA1, MSRB1, BLVRB, PCNA, FKBP11, TXNDC17, TUBB, CCT8, MRPL34, HBA1, SRM, NAA38, CKS2, MGST1, TENT5A, HNRNPA2B1, COXFA4, CHCHD2, PRDX5, SUMO2, TFRC, JUNB, PPIB, RGL4, HLA-C, HSP90AB1, FADS2, DBI, HLA-DRB1, ANP32B, DNAJB11, HNRNPDL, JCHAIN, CPA3, LMAN2, HM13, PRTN3, PDIA4, MGST3, BPI, MYC, RBX1, LTA4H, LYZ, SNRPD1, TMED2, UBB, FIS1, GHITM, SURF4, BANF1, IFITM2, BNIP3L, NDUFA1, CD74, PSAP, GRN, CEACAM6, RAN, SRSF3, SDF2L1, TPRKB, TMEM14C, MANF, MRPL51, CALM3, CCT4, P4HB, DDX39A, NUP37, CTSG, PPIA, TYROBP, AIF1, C12orf75, ATP5MJ, LSP1, XBP1, FBXO7, RNASE3, CFD, S100A4, SNRPF, DEFA3, IGLL1, CST3, GRK2, RAB11B, ZFP36L2, RPN2, MNDA, MTDH, TCP1, SOX4, RNASE6, FKBP2, MINPP1, PHB1, HMGB3, CSTA, ACTB, NDUFS5, HMGN1, SPCS1, OAZ1, UBE2J1, PRDX2, S100A11, SH3BGRL3, PRSS57, HLA-DPB1, CLC, EIF2S2, HERPUD1, TMSB4X, SEC11C, DAZAP2, GYPB, NHP2, ANAPC11, CALM2, NDUFB9, S100A12, MRPS14, MPC2, ARPC2, RBMX, DUSP1, HLA-DPA1, EPX, RER1, PSME3, GFUS, S100A6, LGALS1, PPP1R27, SELENOK, ROMO1, MCM7, NUCB2, POMP, LSM4, TMBIM6, AURKAIP1, EAF2, UQCR11, ATP5IF1, TPGS2, PSMB6, MRPS25, COX7B, UBE2C, IRF2BP2, MYDGF, SRSF5, IDH2, LTF, FKBP1A, ENY2, CCDC167, HLA-DRA, HBD, SLPI, TFDP1, B2M, GCA, REXO2, CAMP, LSM5, FCER1A, HBB, TIMM13, ITGB2, CALR, GUK1, MRPL57, CTSS, H2AZ1, MYL4, COX8A, SNX3, DERL3, HLA-E, HEMGN, CAST, ELANE, PCLAF, PRDX1, GPI, TMSB10, PSME2, CYCS, TMEM14B, NDUFAF3, DEFA4, RSL1D1, CTSD, NDUFB3, KDELR2, SLIRP, POLR2L, DERL1, CEACAM8, MT-ND4L, ITM2C, CD99, CD164, HSPE1, LSM3, PLAC8, PGD, LST1, CFL1, RNASE2, SPINK2, SNRPC, PSMD8, RETN, MRPL33, RAC2, ANXA3, RPS27L, SSR1, ATP5MG, TXNDC11, NME4, RAB32, ERP29, SERP1, ARF1, UCP2, UQCRQ, AZU1, RNASET2, EIF2AK1, HMGA1, PGLYRP1, PCBP1, S100P, ARPC5, MIMS2, GPX1, FOS, FECH, DUT, SSR4, GPX4, NPC2, APOC1, TSPO, PSMC3, ERH, HNRNPK, PSMB9, SERPINB1, CA2, RRM2, HBA2, HSPA8, SLC25A5, HNRNPD, HSP90AA1, H2AZ2, TUBA1B, CCT6A, TRMT112, COX6C, SSR2, DNPH1, DYNLRB1, TK1, BSG, TYMS, BUD23, HMGB2, SLC25A39, NDUFB4, KLF1, CALM1, PDLIM1, PA2G4, TAGLN2, WDR1, LXN, SRSF7, FTH1, RHAG, TUBA1C, GLRX5, CA1, BUD31, PSMA3, CTSA, S100A8, FUS, PKM, PTMA, PDIA6, GYPA, SRGN, CD37, NOP10, CD63, MZB1, COPE, ADISSP, SOD1, MYL12A, HSP90B1, LAPTM5, PRDX3, TPP1, SSR3, MAD2L1, CST7, NDUFA6, BTG1, HPRT1, FCN1, EIF5A, NDUFAB1, CD53, CAT, RPL28, UROS, SNCA, ATP6V0E1, APEX1, PSMB5, TKT, NDUFS6, CHCHD10, HCST, CD38, SRP9, MS4A6A, ANXA1, CD24, CD82, YWHAQ

Column: 13045_2020_941_MOESM14_ESM.xlsx-P07-Unnamed_0
Caption: BMMCs. We used Microwell-seq on three healthy donors and established the analysis pipeline (Fig. S**1**)  Additional file 14: Table S1. Marker genes of individual t-SNE map
Genes (1331): CA2, CCL5, CEACAM1, IGFBP2, SHCBP1, MCL1, TASL, MVP, CIAO1, TADA1, MLXIP, SMIM3, NDUFV3, LILRA2, TYW3, OIP5, TMEM156, UGDH, RBM8A, TM9SF3, MCM5, RACGAP1, SRSF4, UFSP2, DFFB, PMAIP1, CEACAM8, H2AZ2, PLAUR, SH3KBP1, SNX6, SVIP, SLC43A1, DEF8, ANXA2, MIEN1, IRAK3, YIPF6, TUBG1, FOXRED1, YBX3, RTL8C, FAR1, ZCRB1, ZWILCH, OXA1L, RAD17, EPS15L1, UBL3, BEST4, BTG2, KLF1, TPRKB, MOSPD3, TMEM140, KIAA0319L, MPO, HMCES, IGFBP4, PAK1, GATA1, F12, ST6GAL1, CAT, CCDC91, KNTC1, FOS, MGST3, GMPPB, CEBPE, BBIP1, NPL, PARVB, CENPF, GGTA1, ST6GALNAC4, GIPC1, DPEP2, HSBP1L1, CD59, LMAN1, CAMP, ANXA3, EMC3, KIF22, CDK13, HBD, MMAA, AZU1, TMPO, MED9, BUB1B, ELOVL6, PCK2, SLBP, DPEP1, DUS2, PTPN13, HOPX, WWC3, CD320, LSM4, UQCC3, PGAP6, CDC16, MYL6, KLRD1, BRSK1, PLEK, PKMYT1, PCCB, DUSP4, COMTD1, CD36, HP1BP3, TOMM40, KIF11, SEC11C, WNK1, USP12, CEACAM4, ZMAT3, IFI35, PFDN1, PET117, ALOX5AP, BRI3, ROGDI, PPCDC, TMSB4X, FTO, MRPL52, COTL1, POLD1, SEC61G, B4GALT3, SLC25A11, NDUFAF5, MRPL28, ZNF17, IRF8, RBM41, CCL4, HUWE1, EGLN2, SCHIP1, SEPTIN9, TRIB1, IDH3A, TSPO2, MRS2, DYNC2I2, ENG, CDC42EP3, ANP32E, SELENOK, CCDC167, ADK, LAMP1, H2AX, ZC3H18, AURKB, YPEL4, PAXIP1, SYVN1, AIG1, SPINT2, NECAP2, PLIN2, BPI, TPX2, LSM5, RGS10, CMPK2, PDLIM2, IL32, GLIPR2, ANAPC1, MT1E, LMNB1, USB1, IL7R, ALDH3A2, PADI4, RGL4, PREB, C17orf58, NIPAL3, EPHX1, JCHAIN, GLT8D1, PSMC2, CASP8, GAPDH, ARHGAP12, SSR3, BPGM, DCPS, TPM1, CDK14, CTSG, MCEMP1, CTSH, ITGAM, YBX1, MSMO1, MRPL33, ACP5, CHI3L1, TCF7, BTF3L4, RAB27A, KANSL3, SARS1, FLT3, DDX55, UROD, TRADD, MKNK1, CEP43, PRDM2, CASP3, BAD, MPHOSPH9, DCTPP1, PRMT2, BIRC3, TCN1, STAMBP, ZNF579, CDC25C, TSPO, TANGO2, CEP85L, GGPS1, ACAD9, PGRMC1, NUDT21, TFAM, GRPEL1, STK11IP, APOLD1, JSRP1, ESRRA, SLA, EIF3A, NEXN, COPE, SNCA, GPAA1, RPN1, GZMA, GGNBP2, PLAAT2, UBE2H, PRDX4, MLYCD, EAF2, CENPO, NOP58, PGP, CANX, INTS2, PROCA1, ZNF14, MCUB, CCDC174, MAN1B1, TXNDC15, CCDC124, SEMA4B, PGLS, IGLL5, ZNF207, SLAMF7, SLC4A1, HLA-DMA, GPX4, TEX10, FUCA2, XRN1, GINS2, NOP10, S100P, SAE1, EIF3K, RAN, TMEM222, DPAGT1, FKBP14, SEC13, DNAJB6, NCBP1, HSPD1, GRB2, POMGNT2, H6PD, RAD23A, ORC6, TROAP, PRDX2, RNF5, SLC38A2, IRAG2, FAM120AOS, DCUN1D5, FTL, RPRD2, ZDHHC13, NAA38, EIF1AD, PSME4, STK40, CD9, CDCA7, CD55, RFC4, RHCE, PFKL, CALHM2, WIPI1, HSPB1, SMIM5, SLC25A39, UBALD2, SLC12A7, LMO7, NDC80, DNAJB9, EEA1, DDIT3, ZSCAN21, TXK, FBXL22, KIAA1191, TMEM86B, NASP, TRMT112, CDK4, RAD51C, MANEA, MNDA, DPH3, DENND5B, KIF20B, NAXE, ZNF655, MAGED2, RHOF, SMTN, EPB42, SLC25A17, HSBP1, CFD, TMEM214, LMNA, IFNAR2, CLPX, SLC33A1, TMED9, HMGN5, MEX3C, UBE2T, RAB8A, MFAP1, CD177, LTA4H, DNAJC10, LGALS3BP, MTFMT, CD2, MRPS18A, GADD45B, GNLY, HTRA2, EXOSC3, H2BC5, TRIB2, SELENOM, ZWINT, LTF, MAPK8IP3, SAMD13, HPCAL1, ORMDL3, BRD8, CLHC1, TMED7, RNF123, DCK, ATP6V1D, NEDD8, FBXO5, CAPN7, FMR1, RNF166, CDCA3, CEBPD, PDIA4, MSRB1, CCDC107, S100A10, GLRX, CFP, CLEC5A, HOXA9, NEK2, SHISAL2A, KIF23, TRIM14, S100A12, AMMECR1, XRCC4, CDKN1A, RNASE3, DNAJC1, ATG16L1, FLOT2, LCN2, ECE2, STOML2, TLR10, DCXR, KMT2C, ANXA5, ANK1, ALG8, MAPK1IP1L, CXCL12, PGLYRP1, TMEM106C, ZNF324B, BLVRA, GLUL, DHFR, DDX20, GUK1, RHD, NF2, XPOT, FLI1, NOC4L, TCEAL4, TSSC4, RHBDD1, MORN2, INTS13, PPP2R1B, SSR4, SCAMP3, CDA, CENPU, GYPA, ANO10, C16orf95, DNAJB11, ATG13, CD99, PPP1R2, APOC1, DHX38, DLST, COX11, WDR12, METTL23, HERPUD1, CBY1, TATDN3, CPNE2, HCK, RBL2, DECR1, BAG2, CLEC12A, MIF4GD, MOCS2, BEX1, ITM2B, CXCR4, BUD23, CAPG, RPRD1B, PRDX3, VEZF1, TXNL1, MAN1A1, SPAST, C8orf82, MAP4K2, ENTPD4, AKAP8L, HMGB1, HOMER3, ILRUN, PSMB6, HBM, CWF19L2, CNIH4, SEPTIN1, PTTG1IP, PRDX1, PLAGL2, ZNF526, SNRPG, LY6E, SLC39A8, ZCCHC4, CSTB, CLDN5, TMEM115, CRACR2B, FASTK, GON7, UBA6, HNRNPH3, FARP2, MCM7, TNFSF13B, RASGRP3, KCNK17, CBR1, ACYP1, LGALS12, COX17, CDC27, FOXN2, MRPL9, DAP3, PLK1, MDFI, TRPT1, LRRC42, CDC42SE2, FMC1, RPP40, HLA-A, DUSP23, POLR1B, KLF13, C11orf71, VBP1, MYADM, PIGQ, RPA3, LTBR, POLB, GCHFR, TSLIG2, CRADD, RAB31, NDUFAF2, HLA-DRA, LNPK, LY96, ZNF280D, TTK, AGTRAP, NR1H2, SPOPL, TPD52, SQOR, ARHGAP11A, PIGH, NSL1, ALDH2, GPANK1, GNAI2, TSPAN2, RPL37A, LITAF, PDCD11, STK38, TCP1, ELOF1, MOSPD2, MYRFL, MED21, COMMD1, ZNF519, DGAT1, MS4A3, TRMT13, CENPA, MOXD1, LIPC, GFI1, NCALD, INPP4B, HEATR5B, EMSY, ACTL6A, MS4A1, RFC2, ZNF665, AATF, IFI27L2, EP300, TXNDC11, RHBDD2, MRPL32, SPHK2, BASP1, COX8A, ARMCX5, TPP1, TTC38, MX1, CCNG1, IL15RA, PIGX, HERC4, LSP1, CCDC142, RPA2, ARG1, METAP2, JUN, HLA-DPA1, CA1, SLC35A1, SLC25A40, WDR4, NUP37, ARHGAP15, CYBB, CDADC1, SAAL1, PDK1, RETN, PEA15, SLC22A16, METTL5, SRSF3, ARF4, CD24, LIN7B, TMOD1, P2RY13, RC3H1, ZNF275, SLC38A12, NDNF, CHAC2, MDH1, ABCC5, LRRC59, RTCA, REL, TMEM187, NLRC3, SLC38A10, HNRNPM, RAD51, CERCAM, ETFA, HAGH, TMBIM1, GPAT4, UBL4A, HP, STK38L, KIFC1, RPIA, GGH, GYG1, ADCK5, FCER1G, CHCHD10, STRIP1, STUB1, CTSL, KLHL7, CRNKL1, BEX3, RXRB, MTIF3, GZMH, EPOR, HLA-DQB1, NCAPG, FBP1, JAGN1, NPAT, MYL4, CD7, PSMC3IP, GSTP1, DEFA4, PPP1R7, ANKHD1, GMNN, GLRX2, POC1A, DCTN4, HNRNPA2B1, RNASE2, SPNS3, ERLEC1, CBLL1, DEFA3, HMGA1, GIMAP7, PSMC1, ESYT1, SERPINF1, RFESD, SYNGR1, TGOLN2, SEC31B, ARSA, CD151, HBS1L, SMCR8, BCL11A, MINDY1, RHEX, FPR1, CSE1L, IL16, GPSM2, EPC1, MAN2B2, FAM3C, STAT1, FTSJ3, XRCC5, MNS1, MAP3K2, ARIH2, PPP1R35, FCGRT, POU2AF1, CAST, SGSM3, GIPR, RHAG, POFUT2, SSPN, FBRS, TKT, TMF1, COPS5, SERP1, COQ5, CHD4, MRPL17, DLGAP5, AHSP, TUBB1, MRPL37, PRPF6, RPS6KB2, SKAP2, SIGMAR1, FKBP11, ZNF639, THRA, GIMAP1, TBCE, HMGB3, FECH, ACAA2, MEI1, HM13, RCCD1, JAML, HAUS1, KYNU, FCN1, MCM4, PLA2G15, MRPS10, H4C3, RANBP1, MIIP, SPPL2B, MYNN, GNE, KIF5B, PRDX5, EVI2B, RNASEH2A, VPS26B, MYO1F, TMED10, CCL25, RTN4R, PNOC, ELAVL1, DNAJB2, MIMS2, CISD1, TMX2, PPIL1, JAK1, ALOX5, OSBPL2, LTN1, NCOR2, VWA5A, APMAP, CFAP45, CITED2, TBC1D15, DYM, TTC21A, AURKA, MAP3K13, RRM2, HLA-E, IFNGR1, NUP210, RAB9B, CCND3, CBFB, SNRNP25, SLC29A1, MYCBP2, REXO4, EDEM3, FLNA, TMEM14B, REXO2, EXOSC9, TNFRSF17, TSPAN13, LONP1, DERL3, MICOS13, FBXO7, ARL4A, C12orf75, HJURP, PAFAH1B3, EVI2A, ASF1B, PIP4P2, RMDN1, TMEM176B, DDX39A, CEP72, EMC7, ARRDC2, DEPDC5, PRAM1, PTOV1, TCF4, ARCN1, HSPA8, GYPB, MINPP1, PAGR1, UBE2K, BST2, TPT1, MKKS, TSLIG1, LXN, CPVL, MKI67, UBB, CWC27, TFR2, PSME2, PIK3AP1, HLA-C, EXOSC8, RDH14, DSCC1, SAMTOR, MRPS34, STT3A, ATP5IF1, AKR1B1, EVL, TRAM2, CEACAM6, STRADB, EEF1AKMT2, CHST15, PCNX2, ZNF776, SOD1, PPP1R15A, ZNF611, NRDE2, CBR3, RGCC, FAIM, UQCC2, YEATS2, MRPS16, UAP1, MTHFD1, RNASEH2C, MRPL35, HMMR, TUBB3, GPR160, HSD17B10, NEU3, H2AC4, C1orf162, SMIM8, BCL2L12, FXYD7, HPDL, NUP85, SDF2L1, CKAP2L, PRR13, METTL9, GIMAP4, ACKR1, BCAT2, CPA3, NKRF, SPINK2, MYDGF, SLPI, TMUB1, SPDL1, BIRC5, LILRB4, POLR3G, CCL4L2, LYL1, ADD3, EMB, SEL1L, RIPOR3, TFDP1, R3HCC1, TRIM44, P4HB, IL17RC, CALCOCO2, ORC3, NICOL1, PPA1, SCAPER, CCHCR1, CD38, SPTSSA, H1-0, ARL3, TNRC6A, KIF2C, BTN2A2, HBQ1, SART1, POLR2I, DHRS9, SMIM14, B4GALT4, MCM6, TOM1L2, JOSD2, NENF, UNG, CYTL1, SESN2, SEMA4A, SLC22A4, UROS, SNRPD1, GSN, CDCA5, ATXN7L3, RAP1B, NDUFS2, NDUFB8, GCLM, SH2D3C, NMU, FGR, SIRT7, SEL1L3, MIS18A, RAB6B, SELENOS, MAP2K3, CCDC50, STOM, DSN1, GLO1, RBMX, DYRK2, HMGN2, ALAS2, MMP9, PDLIM5, FBL, GRN, HMGN3, CHIT1, FBXO45, BLVRB, DLD, E2F4, PIK3C3, DGUOK, SLC38A5, MFN2, POP7, PLD4, ATAD5, FZD3, CCNE2, GMCL1, TTBK2, PRXL2A, ATF4, PRKAR1B, LIN9, VCF2, HNRNPUL2, DDX41, DNM2, CEP44, RFLNB, HPGDS, SLC31A1, SCARB2, UBAC1, INHBA, SGO1, ZSWIM7, FES, MMP8, HSPE1, UPK1A, GABARAPL1, CKAP2, AKR7A2, MYD88, MAP3K8, CEBPB, HES6, TMEM141, SLC39A4, SLC46A3, CALM1, FAM178B, ADISSP, ERICH1, SRPRA, SLC25A37, MEIS1, NDFIP1, IL6R, CENPH, TMEM208, RRAS2, NXT2, MYH9, MTRES1, MT-ATP8, MPHOSPH6, PPIB, RPS4Y1, PRTN3, HNRNPL, STMN1, CDKN3, ZNF771, POU2F2, YARS1, AHNAK, FANCM, RTL8A, EWSR1, HNRNPH1, PDE3B, MARF1, RBFA, C19orf73, SELPLG, ANKDD1B, NAB1, ARMCX3, ZNF93, ZNRD2, NEK7, KCNH2, BUB1, DNTT, CROT, CDK11B, MRPS11, LDLRAP1, HINT2, CENPM, MAPK7, CD3D, DDX60L, CORO1B, PKM, C19orf38, BEX5, ARHGAP4, RPS6KA3, CDCA8, CENPQ, GPI, UBE2Q2, PRKAG1, DIP2A, FKBP2, EDEM1, CKAP4, LYZ, SMIM1, CENPT, CENPC, LTV1, MOGS, CST3, SRP9, LETM2, SASH3, RNASE6, ELP4, TUBB6, FCRL5, SLC9B2, CYCS, S100A9, TAGLN2, PIGK, HPF1, TMA16, FAM107B, SLC4A2, GLIPR1, MIPEP, PRR11, PLPP5, GUSB, TRAPPC2L, DEFB1, PHLDA2, CCS, RHNO1, DCP1B, SPARC, DENND10, OAS1, RAE1, SELL, COA5, CORO7, NFKBIA, SERPINE1, ZMYM1, MCM3, HAUS2, FEN1, CD3G, SLC2A1, RAB33A, MZB1, MVD, GYPE, SERPINB12, BOLA3, ADGRE5, ATRIP, TECR, B4GALT5, ABHD14A, SRI, C21orf58, IFI6, SGSM2, HDAC7, TIMP2, ABHD2, HPRT1, RGS16, PSMA4, GFUS, CTNNA1, ADHFE1, IMPDH1, BCAS2, MRPL22, PIGT, HMOX1, ZNF621, LGALS3, EIF1B, LY86, SKA3, ZNF564, CYSTM1, UBXN4, NHLRC3, EBNA1BP2, SLC25A4, H2AJ, OAT, CDC45, GLMN, SEMA7A, HRH2, TRIM13, H2AC6, MZT2A, MANF, BSG, RABAC1, LBR, SLC39A11, CHMP7, PRC1, MRRF, GZMB, LCP1, IL10RB, KNSTRN, EPS8L2, IFI27, CSTA, NUCKS1, SCPEP1, SDHC, SACK1D, PEX5, CD244, NDUFB4, IFNAR1, POLR2H, GMEB1, IFT25, SPC25, SLC25A1, MRPL12, NUF2, SPCS1, HPGD, CRELD2, GYPC, PTK2, SP140, LIN52, TBPL1, DEXI, GINS1, PRUNE1, CCDC159, SAT2, RNF44, ALAD, PEPD, VPS4A, ELANE, RCAN3, CCDC186, AKR1A1, GTSE1, BTG3, TYROBP, ERCC5, XIAP, EIF3E, MGAT2, HYAL3, MIX23, DEGS1, REEP5, MS4A6A, PIP4K2C, PLAAT3, FLOT1, SH3BGRL3, TUBA1A, POLA2, SMPD4, SLC40A1, MITD1, WDFY4, CLK2, PAICS, MT2A, CYP20A1, MGST1, CCDC112, WDR5, MOB1A, KLRB1, CALM2, MAP3K7, ZNF180, HMBS, FBRSL1, MRPL49, CD2BP2, LMAN2, MRPL19, HK1, MPDU1, CCDC34, EIF4EBP1, INTS5, STARD5, MMP11, HDAC1, NAP1L1, ISG20, CDCA2, LAPTM4A, MAST3, WDR27, PRXL2B, MFGE8, RAD21, UTP6, IL17RA, AKAP19, C1GALT1C1, FHL2, SAT1, PANX1, PSMB4, CD19, TBL2, SCYL2, SLC17A5, RIPOR2, SELENBP1

Column: 13045_2020_941_MOESM14_ESM.xlsx-P07-gene
Caption: BMMCs. We used Microwell-seq on three healthy donors and established the analysis pipeline (Fig. S**1**)  Additional file 14: Table S1. Marker genes of individual t-SNE map
Genes (1426): ST6GAL1, CD3G, CEP44, ACP5, KIAA1191, CCDC167, CSTA, TENT5A, DEXI, CD55, IRAG2, SCYL2, MDK, PMAIP1, FANCM, MAD2L1, SMTN, SERP1, MKKS, CDCA7, LGALS12, PDIA4, HOPX, CDADC1, FBXO45, MYNN, PET117, STRIP1, BCAS2, KLF13, BCAT2, ZNF207, RNF5, FTH1, DNAJB11, ITM2B, ELANE, TGOLN2, FZD3, LTV1, TRIM13, AZU1, RIPOR3, OIP5, NME4, SPDL1, C16orf95, LGALS3, HERC4, MLXIP, TADA1, ADGRE5, ZWILCH, EIF3A, TMED7, CCDC124, RPA2, C1QTNF4, DIP2A, IFNAR2, MED21, RDH14, CD320, HSPB1, FOS, AGTRAP, SPC25, RHD, MX1, HOXA9, EMC7, PNP, CEP43, DDIT4, PDLIM2, WNK1, RBM8A, EPS15L1, ARL6IP1, CENPN, KIF5B, MAP3K2, SPCS1, XRCC4, HLA-DPA1, NUP85, MIPEP, CFD, RRAS2, MRPL17, SGSM2, CDC25C, SRP9, ENG, ESRRA, SRSF4, TBL2, IMPDH1, SLC4A1, SCARB2, CLEC5A, PRXL2A, SMPD4, BBIP1, HPDL, MYADM, TEX10, RCCD1, GRB2, CENPA, RAD21, PPP1R2, C11orf71, B4GALT3, HMBS, TMEM106C, RGL4, S100A12, ORC6, DCTN4, MYL6, LBR, NAP1L1, PRDX4, SLC25A4, ARLN, GIMAP4, HMGN2, NEU3, CCNB1, LTB, TUBA1A, APOC1, MOGS, HLA-DPB1, BOLA3, RBFA, ROGDI, ZCCHC4, FKBP2, CALCOCO2, CDK4, PLAC8, ZNF93, HSP90B1, MAPK8IP3, RHOF, MCM6, GLIPR2, RHBDD2, ARSA, TMEM140, HSPA8, TRH, IL10RB, TAGLN2, FXYD7, EPC1, PTOV1, TTK, DPEP2, ST6GALNAC4, NDUFV3, DFFB, SCAPER, SASH3, HLA-DQB1, RRM2, DYM, CCDC142, HAGH, CBR1, SLC4A2, CEBPD, CTSG, APMAP, PSAP, UBE2C, TLR10, HSD17B10, MYO1F, EMB, ANXA5, TRMT112, MANF, ANXA1, PEA15, HPGD, KIF22, HNRNPA2B1, PPP2R1B, VBP1, ISG20, SAE1, SPINK2, CCDC112, WIPI1, RASGRP3, CASP8, ZDHHC13, PSMB6, BTG3, PRKAG1, CKAP4, RAN, PCNX2, TCP1, CHIT1, MYL4, CWC27, MNS1, GPI, SELL, ZNRD2, TUBB, RGCC, ITGB2, CD53, SEPTIN1, RAB6B, POU2AF1, SLC22A16, ITGAM, RHEX, GCA, EIF1B, CDC42SE2, ADCK5, FLT3, SLC38A10, SLC25A17, GPANK1, RFLNB, NICOL1, UBA6, CWF19L2, PCCB, PLK1, USB1, CD7, MITD1, CEP85L, FXYD5, UBAC1, SERPINE1, INTS13, DNTT, FAM107B, CERCAM, SOD1, POLB, TMUB1, MORN2, CYCS, PLAUR, MAPK7, GPAA1, GTSE1, SLC39A4, GYPA, MIIP, POLR1B, MYDGF, FTSJ3, VWA5A, RAB9B, SNRPG, TYROBP, CALM2, BRD8, HERPUD1, RAB27A, PADI4, RFC2, ZNF324B, SPPL2B, IL32, BIRC5, DYRK2, ZNF776, POLA2, STK38, TYW3, CYTL1, COA5, EXOSC3, DNM2, PEX5, NAA38, IGLL1, UGDH, WDFY4, OXA1L, GMCL1, TXNL1, CCDC91, ARHGAP4, CENPW, ELP4, H2AC4, CDCA3, TCN1, ELAVL1, BRI3, BPGM, LITAF, WDR4, NEGR1, XRN1, F12, THRA, DNAJB6, ALOX5, VPREB1, STAMBP, GYPE, CRADD, CBR3, RBL2, NEDD8, RAP1B, SNRNP25, KIAA0319L, ARF4, CASP6, SPCS2, HSBP1L1, CYBA, FHL2, NOP58, MRS2, ANP32E, EVI2B, NPAT, NDFIP1, EEF1AKMT2, ARHGAP15, KANSL3, CAP1, WDR5, CA2, TPM1, SLBP, PIK3C3, SEC11C, HMCES, KCNK17, SRPRA, WDR12, ADISSP, ANO10, TTC38, HAUS2, FAM178B, UROS, TROAP, KYNU, CCNG1, SAMTOR, YPEL4, ZNF526, AKR7A2, TMED9, CD99, SEC61G, IFI27L2, TSPO, BASP1, C21orf58, ATP6V1D, DDX41, ZNF579, RACGAP1, AHSP, UBALD2, HLA-C, TRADD, SPNS3, PGLS, TMA16, LMO4, GLT8D1, IFNGR1, MRPS34, HSPA5, CAT, ESYT1, ARHGAP12, BSG, VEZF1, LILRA2, CDCA5, PCK2, UBE2H, CTSS, YBX3, GNAI2, NAXE, ARMCX3, RNASEH2A, MCUB, UBXN4, NCALD, GIPC1, EIF3E, UBB, CENPO, KIF11, SEC13, P4HB, NDUFAF2, HDAC7, LSM5, GIPR, TRAPPC2L, RPS6KA3, AIG1, DCPS, PHLDA2, TANGO2, YBX1, SAMD13, HJURP, EBNA1BP2, FOXN2, RFESD, RNF166, MTHFD1, ARHGAP11A, CD2BP2, CDKN3, HEATR5B, ARL3, CCDC50, CANX, PROCA1, PSMC2, NLRC3, CD74, ZSCAN21, KLRD1, DEPDC5, METTL23, S100A9, TKT, SPINT2, UCP2, ATXN7L3, PFDN1, STOM, MED9, SEMA4A, PRR13, LTBR, UBE2Q2, ARMCX5, MRPS11, COX17, HP1BP3, MCM3, DNAJC1, RC3H1, ELOVL6, DNAJC10, GYG1, COQ5, SLC2A1, PSMA4, PDLIM5, MRPL22, FAM3C, IL15RA, DLST, TECR, ARRDC2, CDC45, PSME2, GLIPR1, CITED2, NUP37, TPX2, RPRD1B, ZSWIM7, SPCS3, PLEK, CALM1, TASL, TXNDC15, AURKB, SLC25A39, NECAP2, CARHSP1, HLA-DRB1, FBXO5, ALDH3A2, BEX1, CCNB2, CROT, GATA1, CCDC159, SLC9B2, COMTD1, EEA1, CKS2, UQCC3, GZMB, DECR1, SESN2, GLMN, FCGRT, PCLAF, ID2, NUDT21, BLVRB, CTSB, IRF8, RAB33A, SRI, PAFAH1B3, NPL, CDCA2, DLD, SLC38A2, LAPTM4A, PGP, BUB1, HPCAL1, MRPL32, JOSD2, BTF3L4, MPC2, CD244, CCNA2, MRPL28, SLC12A7, ECE2, MPHOSPH9, TRIB1, DEF8, TMEM176B, IRAK3, PSMB4, ATP5IF1, C17orf58, BLVRA, MINDY1, MARF1, MAN1B1, TMOD1, TNRC6A, RGS16, METTL9, TIMP1, TPT1, MRPL35, DDIT3, MAN2B2, FASTK, ATG16L1, CEP72, JSRP1, SCAMP3, DGUOK, COTL1, LY96, CTSH, PIK3AP1, CA1, MFAP1, MKNK1, CTNNA1, BUB1B, SLPI, SMIM5, NDUFAF5, CDC42EP3, FBXL22, CIAO1, FAIM, JUN, HMGA1, H2AJ, SVIP, GMEB1, TMPO, CXCR4, BEST4, AKAP8L, LIN9, CAMP, TFDP1, LDLRAP1, HMGB3, TSPAN2, NUF2, NCAPG, KCNH2, HUWE1, ANAPC1, HSPE1, RCAN3, HM13, PRNP, AKAP19, FGR, BUB3, ZNF17, AMMECR1, MT2A, SEL1L3, PPP1R7, CORO7, B4GALT4, PAXIP1, S100A11, MNDA, AKR1A1, TBC1D15, CYSTM1, H1-0, CRNKL1, TRPT1, PPP1R15A, BTN2A2, SEMA7A, ORC3, PIGT, SLC33A1, CENPH, MTRES1, HNRNPL, PGAP6, DSCC1, ZNF519, TUBA4A, RPN1, ORMDL3, PRKAR1B, NFKBIA, SLAMF7, DHX38, RANBP1, IFI27, APOLD1, MS4A3, LMO7, RHAG, CCS, CDC20, BTG2, MSMO1, SCPEP1, MICOS13, KPNA2, UFSP2, FEN1, CENPQ, ZMAT3, HMGN3, MAP3K8, SAT1, CCHCR1, FAR1, TCEAL4, PLAAT3, LGALS1, DPAGT1, MFN2, TK1, CDCA8, SYNGR1, SDHC, TACC3, ARIH2, MMP8, BPI, NR1H2, VCF2, C1GALT1C1, CCDC34, FLI1, LRRC59, PDCD11, HPF1, PFKL, DPEP1, SEMA4B, EGLN2, HLA-E, SRSF3, SLC17A5, NSL1, NCOR2, STARD5, LIPC, MMAA, PRDX3, DUT, SELPLG, RTL8A, TMSB4X, B4GALT5, LIN52, SEPTIN9, ELOF1, HMGB1, MRPL52, SPARC, TRIM14, GLUL, CCL5, CHI3L1, MGST1, TSPAN13, ANXA3, RFC4, MANEA, UBE2K, PRXL2B, C19orf73, MOB1A, XIAP, JAML, FLNA, SERPINF1, FGFR1OP2, SYVN1, MDH1, TXK, RPS6KB2, SLC25A1, MIX23, DEFA3, GUK1, MOSPD2, HBA2, NDUFB8, GFUS, CCL4L2, GZMA, INTS2, OSBPL2, FTO, MRPL37, RAB31, PLD4, IFT25, CMSS1, TTBK2, ATAD5, NASP, FUCA2, TUBB6, ARCN1, LY6E, FCN1, H2AC6, PRR11, LCP1, EPS8L2, UQCC2, E2F4, GCHFR, PIGQ, MT1E, ARL4A, PSME4, TMEM187, MAPK1IP1L, FBP1, PAK1, MINPP1, HSPD1, POP7, EVL, YARS1, MOCS2, HCK, CLPX, DGAT1, LGALS3BP, ALDH2, H2AZ2, BST2, ZNF14, FBRSL1, NUP210, REEP5, CMPK2, S100A10, DCP1B, POLR3G, TOP2A, CTSL, CD177, TYMS, PGLYRP1, SMIM8, XRCC5, TMEM208, CHST15, DNAJB9, WWC3, HLA-A, MOXD1, CD3D, MYCBP2, GON7, AATF, YEATS2, KLHL7, MRRF, MRPL49, DUSP23, STRADB, ENTPD4, CLDN5, RPL37A, MAN1A1, SELENBP1, SMIM3, HBA1, TIMP2, ZMYM1, GYPB, GPX4, ETFA, MFGE8, ZNF665, ZCRB1, MRPL33, MIF4GD, MZB1, WDR27, IDH3A, CBLL1, SAAL1, HNRNPM, EIF4EBP1, NDUFB4, PRDX2, AURKA, PPCDC, GIMAP1, RETN, CD24, SHISAL2A, SP140, RGS10, BRSK1, MPO, KLF1, RTCA, HP, CLEC11A, RAD51AP1, NHLRC3, EVI2A, KIFC1, TUBB4B, CENPT, HBQ1, PLAGL2, H6PD, POFUT2, PIGX, ALAS2, EMP3, SLC25A11, HNRNPUL2, NEK7, MMP11, LTN1, C1orf162, DHFR, MYH9, HK1, HRH2, SLC29A1, TOMM40, C19orf38, COPS5, HBS1L, EP300, NRDE2, CENPM, CENPU, PIGH, SLC40A1, SMIM1, DLGAP5, OAS1, POLR2I, NKRF, TRIB2, HEMGN, CEBPE, DUS2, DCXR, FTL, MCM4, SLC35A1, EXOSC8, MPHOSPH6, GIMAP7, IFITM3, SPP1, SLC22A4, LILRB4, ASF1B, DUSP4, HLA-DRA, CENPF, MAP2K3, LYZ, TMEM14B, EWSR1, YIPF6, LAMP1, ATRIP, ANK1, HINT2, MAP3K13, DNAJB2, NEXN, PREB, ANKDD1B, KLRB1, CKAP2L, GUSB, BUD23, GLRX, DPH3, DAP3, GMNN, EPB42, AHNAK, H2BC5, ADD3, TCF4, IGLL5, RPRD2, NDC80, ZNF280D, NUSAP1, MPDU1, CLEC12A, MRPS10, KNSTRN, COX11, SLC25A40, CISD1, ACAA2, SPTSSA, IL7R, GGPS1, RAD51C, PLAAT2, CAPG, SELENOW, SRGN, IL17RC, CD19, PAICS, LONP1, FOXRED1, CDKN1A, MAGED2, BIRC3, SDF2L1, RHCE, PRTN3, JAGN1, PDK1, UBE2T, MMP9, RAE1, MAP3K7, PRDM2, RMDN1, PKM, DDX55, TMBIM1, PTTG1IP, CYP20A1, CDK11B, CBY1, TMED10, ADK, IL6R, INHBA, RPP40, KLF6, LIN7B, NDUFS2, RAD23A, MS4A6A, PRPF6, NIPAL3, INPP4B, INTS5, SLC31A1, SELENOS, POLD1, EDEM3, NOC4L, PLA2G15, GNLY, MCEMP1, PGRMC1, TBPL1, HBD, CD36, UAP1, IGFBP4, SGO1, ACKR1, DTYMK, S100P, ERCC5, MGAT2, BAG2, SIGMAR1, CPNE2, MEIS1, OAT, DDX20, HLA-B, BCL2L12, SH2D3C, FLOT2, SGSM3, DEGS1, TMEM141, HOMER3, ERICH1, DYNC2I2, MAP4K2, GMPPB, SNRPD1, ZWINT, ALG8, KNTC1, CCL25, POMGNT2, CCNE2, MRPS18A, TBCE, ZNF275, RNF123, KIF20B, TRMT13, PRAM1, STOML2, MS4A1, SLA, SSR3, GGH, EDEM1, PIP4K2C, SACK1D, MSRB1, MZT2A, ACTL6A, DHRS9, CAST, SELENOM, SSR4, S100A8, SCHIP1, GGTA1, TMEM156, MCM7, FECH, ATF4, RNASE2, PANX1, CD38, PNOC, SMIM14, GABARAPL1, SQOR, S100A6, SNX6, SAT2, PTTG1, NAB1, ARG1, TRAM2, PDE3B, TMEM222, EIF3K, BEX5, GGNBP2, CXCL12, FES, CASP3, PEPD, GFI1, GADD45B, SPOPL, AKR1B1, TUBA1B, LSP1, XPOT, SNCA, IRF2BP2, HAUS1, TMX2, EPHX1, CCDC186, CYBB, CKAP2, ABCC5, MTFMT, BCL11A, HLA-DMA, SLC25A37, POC1A, TSPO2, CCND3, TMEM214, HMGB2, FBXO7, ANXA2, CHCHD10, BEX3, TMEM86B, DCTPP1, GRPEL1, ZNF655, FARP2, CGGBP1, FCRL5, LPAR6, CDC27, TM9SF3, REXO4, HBM, TXNDC11, DDX39A, GSTP1, LY86, ZNF611, CNIH4, ASAH1, MGST3, HES6, JCHAIN, MRPL9, RNASEH2C, EMSY, TFR2, GRN, PAGR1, TSSC4, CDC16, MVP, SLC43A1, TUBA1C, UROD, ZNF639, NOP10, SEC31B, STK38L, CCL4, GCLM, SLC46A3, CEBPB, SLC39A11, IGFBP2, PIP4P2, HPRT1, LMNB1, CCDC174, CHAC2, CEACAM6, FAM120AOS, HMMR, IFI35, CDK1, MLYCD, MYD88, SEL1L, HNRNPH1, FLOT1, NENF, SLC38A5, TCF7, FMR1, ABHD14A, LTA4H, SELENOK, PRDX1, MIS18A, ZC3H18, RABAC1, CD2, GLO1, DERL3, COX8A, PSMC1, TSC22D3, RAB8A, C12orf75, DCK, PRMT2, CBFB, ANKHD1, TPD52, IFNAR1, DEFA4, JAK1, R3HCC1, MTIF3, TSLIG2, GYPC, NF2, SH3BGRL3, CHD4, COPE, TOM1L2, CRACR2B, DDX60L, ACTG1, PPA1, RTN4R, COMMD1, ZNF621, ZNF771, UBL4A, REXO2, KMT2C, LMNA, TPRKB, TRIM44, MPP1, PLPP5, HBB, CHMP7, H4C3, RPIA, MRPL19, JPT1, ACY3, H2AZ1, CSE1L, CENPC, VIM, LIMD2, UNG, EXOSC9, LRRC42, TNFSF13B, B2M, NKG7, HSBP1, USP12, CD59, VPS26B, PPIL1, SMC4, CFAP45, DSN1, HDAC1, RNASE6, MIMS2, VPS4A, STMN1, CD9, LCN2, SMCR8, NUCKS1, C8orf82, UBL3, SH3KBP1, PLIN2, MEI1, CORO1B, BTG1, TMF1, ZNF564, SLC38A12, GINS2, PRC1, PKMYT1, PRDX5, RNASE3, SSPN, KIF23, DCUN1D5, ILRUN, NXT2, CLHC1, SERPINB1, TUBG1, ERLEC1, CST3, TTC21A, CALHM2, STAT1, EMC3, RAD17, CPVL, GINS1, LXN, RHBDD1, P2RY13, MT-ATP8, FPR1, IL17RA, LTF, LYL1, LSM4, ADHFE1, PIGK, RBM41, SLC39A8, LNPK, MYRFL, FKBP11, HNRNPH3, MCM5, CKS1B, CSTB, CST7, RTL8C, MVD, FCER1G, CEACAM4, TMEM115, NCBP1, ALOX5AP, RAD51, LMAN1, MEX3C, ABHD2, LETM2, ACYP1, IFI6, POLR2H, UTP6, EIF1AD, SHCBP1, DENND5B, SIRT7, GZMH, CFP, CRELD2, TATDN3, TPP1, PSMC3IP, MRPL12, STUB1, CD164, RBMX, CD52, MCL1, TFAM, EPOR, FBL, CDA, CD151, SKA3, MIEN1, KIF2C, CAPN7, PPP1R35, GPAT4, ATG13, MDFI, LMAN2, MOSPD3, STK40, GNE, HYAL3, ACAD9, RNF44, PCNA, TNFRSF17, GSN, STK11IP, FMC1, RHNO1, TSLIG1, GPR160, CLK2, CCDC107, CEACAM8, FBRS, DENND10, BAD, RPA3, IL16, POU2F2, GAPDH, METAP2, RPS4Y1, GPSM2, CPA3, HPGDS, RIPOR2, PRUNE1, H2AX, RXRB, HMOX1, STT3A, REL, ALAD, ZNF180, SPAST, MRPS16, EAF2, PPIB, SPHK2, HMGN5, MAST3, SART1, MKI67, CEACAM1, NEK2, HTRA2, PARVB, SKAP2, METTL5, NMU
